Paper: PMC12836406
Gene lists read by software from the paper's tables and supplementary files (Rummagene). Names were converted to human gene symbols, whatever the organism studied; row order is not kept.

Column: IRNF_A_2611520_SM9509.docx-0-Targets
Genes (5): CASP3 ACE ICAM1 ERBB2 MMP9
